Paper: PMC4518681
Source: Rummagene, which extracts columns of genes from supplementary tables. Genes are given as human symbols even where the study used another organism, and not in the table's order.

Column: 12917_2015_Article_489.nxml--Gene
Caption: towards pbMEC over the level recorded with heat killed pathogens from these strains (Table **2**)  Enhanced immune gene induction by S. aureus in SM10 through pathogen disruptionCXCL8TNFIL1BIL1AIL6SAA3NOS2A
Genes (6): NOS2, IL6, TNF, CXCL8, IL1A, IL1B
